Paper: PMC6384810
Source: Rummagene, which extracts columns of genes from supplementary tables. Genes are given as human symbols even where the study used another organism, and not in the table's order.

Column: molecules-24-00385.nxml--HMBC
Caption: confirmed the molecular formula of 2 as C15H24O. The 1H-NMR spectrum (CDCl3, 600 MHz, **Table 3**)  1H- (600 MHz) and 13C- (150 MHz) NMR and HMBC (500 MHz) data of 2 in CDCl3-C3C7C1C2C6C9
Genes (5): C6, C9, C3, C7, C2
